Paper: PMC6753376 (part 1 of 2)
Source: Rummagene, which extracts columns of genes from supplementary tables. Genes are given as human symbols even where the study used another organism, and not in the table's order.

Column: MSB-15-e8994-s005.xlsx-K562_cytosol_fraction_1-Unnamed_6
Caption: We next analysed an affinity‐purified 26S proteasome sample, containing more than 600 proteins (**Dataset EV3**)  Dataset EV3  Click here for additional data file
Genes (1279): AAK1 AAMP AAR2 ABCE1 ABCF1 ABCF2 ABHD10 ABT1 ACTR10 ACTR1A ACTR1B ACTR2 ACTR3 ADAR ADD2 ADD3 AFDN AFG2A AFG2B AFTPH AGTRAP AHNAK AIMP1 AKAP11 AKAP8 AKAP8L AKAP9 ALYREF AMBRA1 AMPD3 ANAPC1 ANAPC2 ANAPC4 ANAPC5 ANAPC7 ANK1 ANKHD1-EIF4EBP3 ANKRD17 ANKRD28 ANKZF1 ANP32B AP1B1 AP1G1 AP1M1 AP1S1 AP2A1 AP2A2 AP2M1 AP2S1 AP3B1 AP3D1 AP5B1 AP5S1 APEX1 APOB APOE AQR ARHGAP1 ARHGEF2 ARHGEF6 ARID2 ARL14EP ARMC8 ARPC1B ARRB1 ARSD ASAH1 ASCC1 ASCC3 ASH2L ASNSD1 ATF7IP ATG13 ATL2 ATL3 ATXN10 ATXN2 ATXN2L AURKAIP1 BAG2 BAG5 BAP1 BCAS2 BCLAF1 BICD2 BIRC6 BLOC1S3 BMS1 BOD1L1 BOP1 BRAP BRCC3 BRIP1 BTF3 BTK BUB1 BUB3 BUD23 BYSL C10orf88 C17orf75 C1orf35 C8orf33 CACTIN CAD CALCOCO1 CAPRIN1 CAPZA1 CAPZA2 CAPZB CARS1 CASC3 CAVIN1 CBFA2T3 CBX3 CCAR1 CCAR2 CCDC12 CCDC59 CCDC6 CCNK CCNT1 CCNT2 CCT3 CCT4 CCT6A CCT7 CCT8 CD2BP2 CDC16 CDC20 CDC23 CDC26 CDC27 CDC37 CDC42BPB CDC42EP1 CDC5L CDC73 CDK12 CDK2AP1 CDK9 CDV3 CELF1 CELF2 CEP170 CEP250 CEP43 CEP85 CHCHD1 CHD4 CHERP CHLSN CHTOP CINP CKAP5 CLASP1 CLASRP CLINT1 CLNS1A CLTA CLTB CLTC CLTCL1 CLUH CNOT1 CNOT10 CNOT11 CNOT12 CNOT2 CNOT6 CNOT6L CNOT7 CNOT8 CNOT9 COG1 COG4 COG5 COPA COPB1 COPB2 COPE COPS2 COPS3 COPS4 COPS6 COPZ1 CORO1C CORO2A CPSF1 CPSF2 CPSF3 CPSF6 CPSF7 CRKL CSNK2A2 CSTF3 CTNNBL1 CTR9 CTTNBP2NL CUL1 CUL2 CUL3 CUL4A CUL4B CWF19L1 CXXC1 DAP3 DARS1 DARS2 DAXX DCAF1 DCAF7 DCD DCTN3 DCTN4 DCTN5 DCTN6 DDB1 DDHD2 DDX1 DDX10 DDX17 DDX18 DDX20 DDX21 DDX23 DDX24 DDX27 DDX31 DDX41 DDX46 DDX52 DDX55 DDX56 DDX6 DGCR8 DGKK DHX15 DHX29 DHX30 DHX36 DHX37 DHX57 DHX8 DHX9 DIAPH1 DIMT1 DIP2B DIS3L DKC1 DLAT DLD DLST DNAJA1 DNAJA2 DNAJB1 DNAJB11 DNAJB4 DNAJC2 DNAJC21 DNAJC7 DNM1L DNM2 DOCK11 DOCK2 DOCK6 DOCK7 DOCK8 DSN1 DUSP11 DUSP12 DYNC1H1 DYNC1I2 DYNLL2 DYNLRB1 DYNLT1 DYNLT3 EBNA1BP2 ECH1 EDC3 EDC4 EEA1 EEF1D EEF1G EEF2 EIF2A EIF2AK2 EIF2B1 EIF2B2 EIF2B3 EIF2B5 EIF2D EIF2S1 EIF2S2 EIF3D EIF3E EIF3F EIF3G EIF3I EIF3K EIF3L EIF3M EIF4A1 EIF4A2 EIF4B EIF4E EIF4G3 EIF5 EIF5B EIF6 EIPR1 ELAVL1 ELOB ELOC ELP3 EMG1 EML1 EML3 ENY2 EPB41 EPB41L5 EPN1 EPRS1 EPS15 EPS15L1 ERC1 ERCC2 ERCC3 ERH ESF1 EXOC1 EXOC2 EXOC4 EXOC5 EXOC8 EXOSC1 EXOSC10 EXOSC2 EXOSC3 EXOSC4 EXOSC5 EXOSC6 EXOSC7 EXOSC9 FAM120A FAM91A1 FANCI FARSB FASN FAU FBL FBXW11 FCHO2 FHOD1 FIG4 FIP1L1 FKBP15 FKBP3 FKBP5 FLII FLNA FLNC FOXK1 FOXK2 FRYL FSIP2 FTSJ3 FUS FYCO1 G3BP2 GADD45GIP1 GAK GAN GART GATAD2A GATAD2B GATD1 GCC2 GEMIN4 GEMIN5 GEMIN6 GEMIN7 GET3 GGH GID4 GID8 GIT2 GLUD1 GLUD2 GNL2 GNL3 GOLGA3 GOLGA4 GPATCH4 GPATCH8 GPKOW GPS1 GRIPAP1 GSE1 GSN GTF2H3 GTF2H4 GTF2H5 GTF3C2 GTF3C3 GTF3C4 GTF3C5 GTPBP1 GTPBP10 GTPBP4 H1-10 H1-2 H1-5 HADHA HADHB HAUS1 HAUS3 HAUS4 HAUS5 HAUS6 HAUS7 HAUS8 HBZ HCFC1 HDAC1 HDAC2 HDAC3 HDLBP HEATR1 HEATR5B HECTD3 HECTD4 HELZ HEMGN HERC1 HERC2 HEXIM1 HEXIM2 HMG20A HMG20B HMMR HNRNPA0 HNRNPAB HNRNPC HNRNPDL HNRNPH2 HNRNPL HOMER1 HOMER3 HOOK1 HP1BP3 HRNR HSBP1 HSP90AB1 HSPA14 HSPA4L HSPBP1 HSPD1 HSPH1 HTATSF1 HTRA2 HUWE1 IFRD1 IGF2BP1 IGF2BP2 IGF2BP3 IKBKB IKBKG ILF2 ILF3 IMP3 IMP4 IMPDH2 INTS13 INTS14 IPO8 IQSEC1 IRF2BP1 ISY1 KARS1 KCMF1 KCTD20 KDM1A KEAP1 KGD4 KHDRBS1 KHSRP KIF11 KIF14 KIF2C KLHL22 KLHL26 KMT2D KNL1 KNSTRN KPNA1 KPNA2 KPNA3 KPNA4 KPNB1 KRR1 KRT1 KRT10 KRT14 KRT16 KRT18 KRT19 KRT2 KRT5 KRT8 KRT9 KSR1 KTN1 LANCL2 LARP1 LARP1B LARP4 LARP4B LARP7 LARS1 LAS1L LDB1 LEO1 LIMS1 LIN28B LMNB1 LONP1 LPIN3 LRCH3 LRCH4 LRPPRC LRRC47 LRRFIP1 LSM1 LSM12 LSM2 LSM3 LSM4 LSM5 LSM6 LSM8 LTN1 LTV1 LUC7L LYAR LZTR1 MACF1 MAD1L1 MAD2L1 MAEA MAGEB2 MAGEC1 MAK16 MAP1A MAP1S MAP3K4 MAP4 MAP7 MAPK1 MAPKAP1 MBD3 MCM2 MCM3AP MCM4 MCM6 MCM7 MCRIP2 MDN1 MEPCE METAP2 MID1 MKLN1 MLF2 MLST8 MNDA MOV10 MPHOSPH10 MPHOSPH6 MRE11 MRGBP MRPL1 MRPL11 MRPL12 MRPL13 MRPL14 MRPL15 MRPL16 MRPL18 MRPL19 MRPL2 MRPL21 MRPL22 MRPL23 MRPL24 MRPL28 MRPL3 MRPL30 MRPL37 MRPL38 MRPL39 MRPL4 MRPL40 MRPL41 MRPL44 MRPL45 MRPL47 MRPL48 MRPL49 MRPL51 MRPL53 MRPL55 MRPL58 MRPS11 MRPS12 MRPS14 MRPS16 MRPS18B MRPS2 MRPS22 MRPS23 MRPS25 MRPS26 MRPS27 MRPS28 MRPS30 MRPS31 MRPS34 MRPS35 MRPS5 MRPS6 MRPS7 MRPS9 MRTFB MSH2 MSI2 MTA2 MTDH MTHFD1 MTHFD1L MTMR10 MTREX MTTP MVK MYBBP1A MYCBP MYH10 MYH9 MYL4 MYL6 MYL6B N4BP2 NAA10 NAA20 NAA25 NAF1 NAP1L1 NAP1L4 NAPA NARS1 NAT10 NBAS NCAPD2 NCAPD3 NCAPG NCAPG2 NCAPH NCAPH2 NCBP1 NCBP2 NCDN NCOR1 NCOR2 NECAP2 NEK9 NELFB NEMF NES NFAT5 NHP2 NIFK NIP7 NIPSNAP2 NIPSNAP3A NMD3 NMT1 NOA1 NOB1 NOC3L NOC4L NOL6 NOL7 NOLC1 NONO NOP10 NOP14 NOP16 NOP2 NOP56 NOP58 NPM1 NPM3 NRBP1 NSF NSUN2 NSUN5 NUCLEOLIN NUFIP1 NUMB NUP133 NUP153 NUP160 NUP188 NUP43 NUP88 NUP93 NUP98 NYNRIN OBSCN OGDH OGT OTUD6B PA2G4 PABPC4 PACSIN2 PAF1 PAFAH1B1 PAICS PAIP1 PAIP2 PARD3 PARP1 PATL1 PAXBP1 PCBP1 PCM1 PCNT PDAP1 PDCD10 PDCD4 PDHB PDHX PDRG1 PDS5A PDS5B PDZD11 PELP1 PES1 PEX6 PFDN2 PFDN6 PFKL PHAX PHF10 PHF5A PHF6 PIK3C3 PIK3R4 PIP PIP4K2C PITHD1 PKP3 PLEC PLEKHG4 PLIN3 PLK1 PLRG1 PMPCA PNN PNO1 PNPT1 POLD1 POLR1A POLR1B POLR1C POLR1D POLR1E POLR1G POLR2A POLR2B POLR2C POLR2E POLR2H POLR2I POLR2L POLR3A POLR3C POLR3D POLR3E POP1 POP7 PPFIA1 PPFIBP1 PPIE PPIH PPIL1 PPIL4 PPP1R10 PPP1R21 PPP1R35 PPP2R1A PPP2R1B PPP4C PPP4R2 PPP6C PPP6R1 PRAME PRDX1 PRKACG PRKAR1B PRKAR2A PRKAR2B PRKCI PRKDC PRKRA PRMT5 PRP4K PRPF19 PRPF3 PRPF31 PRPF4 PRPF40A PRPF6 PRPF8 PRPS1 PRPS2 PRPSAP1 PRPSAP2 PRRC1 PRRC2A PRRC2B PRRC2C PSAP PSMA2 PSMA3 PSMA4 PSMA5 PSMA6 PSMB1 PSMB2 PSMB3 PSMB4 PSMB5 PSMB6 PSMB7 PSMC1 PSMC2 PSMC3 PSMC4 PSMC5 PSMD1 PSMD11 PSMD12 PSMD13 PSMD14 PSMD3 PSMD4 PSMD5 PSMD6 PSMD7 PSME4 PSMF1 PTBP1 PTCD3 PTGES2 PUF60 PUM1 PUM3 PURA PWP1 PWP2 PYM1 QKI R3HDM4 RAB3GAP2 RAB7A RABL6 RACK1 RAD21 RAD50 RAE1 RALBP1 RALGAPB RALY RAN RANBP1 RANBP10 RANBP2 RANBP9 RANGAP1 RARS1 RAVER1 RB1CC1 RBBP4 RBBP5 RBBP7 RBM14 RBM15 RBM19 RBM25 RBM28 RBM34 RBM4 RBM42 RBM7 RBX1 RCC1 RCC2 RCN2 RCOR1 RCOR3 RDX RECQL REPS1 RETREG3 RFC2 RFC3 RFC4 RFC5 RICTOR RIOK1 RIOK2 RIOK3 RIOX2 RMND5A RMND5B RNF126 RNF213 RNF40 RO60 RPAP3 RPF2 RPL10 RPL10A RPL11 RPL12 RPL13 RPL14 RPL15 RPL18 RPL18A RPL19 RPL21 RPL22 RPL23 RPL23A RPL26L1 RPL27 RPL28 RPL29 RPL30 RPL31 RPL32 RPL34 RPL35 RPL35A RPL36 RPL36AL RPL37 RPL37A RPL38 RPL4 RPL5 RPL6 RPL7 RPL7L1 RPL8 RPL9 RPLP1 RPLP2 RPP25L RPP30 RPS11 RPS12 RPS13 RPS14 RPS15 RPS17 RPS18 RPS19 RPS20 RPS21 RPS23 RPS24 RPS25 RPS26 RPS27 RPS28 RPS29 RPS3 RPS3A RPS4X RPS5 RPS6 RPS7 RPS8 RPS9 RRP1 RRP12 RRP15 RRP1B RRP7A RRS1 RSL1D1 RSRC1 RTCA RTCB RTN4 RTRAF RUVBL1 RUVBL2 S100A7 S100A8 SACK1A SACK1D SACK1H SACS SAFB SAMHD1 SAP18 SART1 SART3 SBDS SBF1 SCAMP3 SCOC SDAD1 SDCBP SDCCAG8 SEC11A SEC13 SEC16A SEC23B SEC23IP SEC24C SEH1L SERBP1 SETD3 SETDB1 SF1 SF3A1 SF3A2 SF3A3 SF3B1 SF3B3 SF3B4 SF3B5 SF3B6 SFPQ SH3GLB1 SH3GLB2 SIN3A SKIC8 SKP1 SLBP SLC4A1AP SLX9 SMARCA4 SMARCB1 SMARCC1 SMARCC2 SMARCE1 SMC3 SMC4 SMG1 SMG5 SMG8 SMU1 SNAP29 SNAPIN SND1 SNRNP200 SNRPA SNRPA1 SNRPB2 SNRPC SNRPD1 SNRPD2 SNRPD3 SNRPE SNRPF SNU13 SNX9 SON SPAG5 SPART SPC24 SPG11 SPG21 SPOUT1 SPTA1 SPTB SPTBN1 SPTBN2 SRP14 SRPK1 SRPK2 SRRM1 SRRT SRSF1 SRSF7 SRSF9 SSB SSBP1 STAU1 STON2 STRAP STRN STRN3 STUB1 SUMO1 SUPT16H SUPT5H SURF6 SYF2 SYNCRIP SYNGR2 TACC3 TAOK3 TAP2 TARS1 TARS3 TBL1XR1 TBL3 TCAF1 TCERG1 TCF12 TCF25 TCOF1 TCP1 TELO2 TFIP11 THAP11 THAP12 THBS1 THOC2 THRAP3 TJP2 TLK1 TLK2 TMA16 TNPO1 TNPO3 TOE1 TOP2A TOP3B TP53BP1 TPD52L2 TPP1 TPP2 TPR TRAF6 TRAPPC11 TRAPPC4 TRIM11 TRIM24 TRIM25 TRIM28 TRIM33 TRIM56 TRIM58 TRMT1L TRMT2A TRRAP TSC2 TSC22D4 TSLIG3A TSLIG3B TSR1 TSSC4 TTI2 TUBB4A TUBB6 TUBGCP2 TUBGCP3 TUBGCP4 TUBGCP6 TUT4 TUT7 TXLNA TXLNG TXN U2AF1 U2AF2 U2SURP UBA5 UBA52 UBE2H UBE2I UBL4A UBQLN1 UBQLN4 UBR4 UBR5 UCHL5 UPF1 UPF2 UPF3B USP10 USP14 USP16 USP22 USP28 USP39 USP7 USP9X UTP14A UTP3 UTRN UXT VAC14 VAPA VARS1 VASP VAT1 VPS13C VPS13D VPS18 VPS33A VPS51 VPS52 VPS53 WASF2 WASHC4 WBP11 WDCP WDHD1 WDR12 WDR18 WDR26 WDR3 WDR37 WDR48 WDR5 WDR62 WDR77 WNK1 WNK2 WNK4 WWP2 XPO1 XPO5 XRCC5 XRCC6 XRN1 XRN2 YARS1 YBX1 YBX3 YPEL5 YTHDC1 YTHDC2 YTHDF2 YWHAG YWHAH YWHAQ YWHAZ ZC3H15 ZC3H18 ZC3H4 ZC3H7B ZC3HAV1 ZCCHC3 ZCCHC8 ZFC3H1 ZFR ZMYND19 ZNF326 ZNF546 ZNF593 ZNF622 ZNF830 ZNHIT2 ZNHIT3 ZNRD2 ZRANB2 ZW10 ZWINT ZZEF1

Column: MSB-15-e8994-s005.xlsx-K562_cytosol_fraction_2a-Unnamed_6
Caption: We next analysed an affinity‐purified 26S proteasome sample, containing more than 600 proteins (**Dataset EV3**)  Dataset EV3  Click here for additional data file
Genes (150): ABCE1 AIMP1 ALB AP2A1 APLF ARHGEF2 ARMC8 ATP5F1C BAG2 BYSL CAD CCT3 CCT4 CCT6A CCT7 CLTC CORO1C CTR9 DARS1 DCAF1 DDX46 DYNC1H1 DYNC1I2 EEF1D EEF1G EEF2 EIF2B2 EIF2B5 EIF3D EIF3G EIF3I EIF3K EIF3L EIF3M EPRS1 FH FLNA FLNC GID8 HADH HADHA HADHB HDLBP HSPD1 ILF2 IMPDH2 KARS1 KDM1A KPNA2 KPNB1 KRT1 KRT10 KRT8 KRT9 LTV1 MAD1L1 MAEA MAGEC1 MARVELD1 MTHFD1 MTHFD1L MYH10 MYH9 MYL4 MYO16 NIPSNAP3A NPM1 NUCLEOLIN NUP88 OAT PA2G4 PHB2 PRMT5 PSMA2 PSMA5 PSMA6 PSMA7 PSMB3 PSMB5 PSMB6 PSMC2 PSMC3 PSMD1 PSMD11 PSMD12 PSMD14 PSMD3 PSMD6 PSMD7 PYCR2 RACK1 RAD50 RANBP2 RARS1 RPL10A RPL12 RPL14 RPL15 RPL18 RPL23 RPL28 RPL34 RPL35A RPL37A RPL6 RPL8 RPL9 RPLP0 RPLP2 RPS11 RPS12 RPS17 RPS18 RPS19 RPS20 RPS21 RPS23 RPS3 RPS3A RPS5 RPS6 RPS7 RPS8 RUVBL2 SF3A1 SF3B1 SF3B3 SF3B4 SMARCAD1 SND1 SNRPE SPTA1 TCP1 TMED9 TNPO1 TOMM70 TPP2 TRAP1 TRIM28 TRIM33 TSR1 TUBA1C TUBB TUFM USP14 VARS1 VDAC1 WDR26 WDR77 XRCC5

Column: MSB-15-e8994-s005.xlsx-K562_cytosol_fraction_2b-Unnamed_6
Caption: We next analysed an affinity‐purified 26S proteasome sample, containing more than 600 proteins (**Dataset EV3**)  Dataset EV3  Click here for additional data file
Genes (925): AAK1 AAR2 ABCE1 ABCF1 ABCF2 ABHD10 ABRAXAS2 ACTG1 ACTN4 ACTR10 ACTR1A ACTR1B ADD2 AFG2A AFTPH AHCY AHNAK AIMP1 AKAP11 AKAP8L ALB ALDH16A1 ALYREF AMBRA1 AMPD2 AMPD3 ANAPC1 ANAPC10 ANAPC2 ANAPC4 ANAPC5 ANAPC7 ANK1 ANKRD28 ANKRD44 ANKRD52 ANP32A ANP32B AP1G1 AP1S1 AP2A1 AP2A2 AP2M1 AP2S1 AP3B1 AP3D1 AP3M2 AP3S1 APOC1 APOE AQR ARFGEF1 ARFGEF2 ARHGEF11 ARHGEF12 ARHGEF2 ARID1A ARID3A ARMC8 ARR3 ARRB1 ASH2L ATG14 ATXN10 BAG2 BAG5 BCAS2 BIRC6 BLOC1S1 BLOC1S2 BLOC1S3 BLOC1S4 BLTP3A BRCC3 BTK BUB3 BYSL C1orf122 C2orf69 CAD CALCOCO1 CAP1 CAPRIN1 CAPZA1 CAPZA2 CAPZB CARS1 CAVIN1 CBFA2T3 CBX3 CCAR1 CCAR2 CCDC6 CCDC8 CCNT1 CCT3 CCT4 CCT6A CCT7 CCT8 CD2AP CD2BP2 CDC16 CDC23 CDC26 CDC37 CDC73 CDK9 CELF2 CEP43 CEP85 CFAP410 CHCHD1 CHD4 CHUK CLNS1A CLTA CLTB CLTC CNOT1 CNOT12 CNOT7 CNOT9 COG1 COG2 COG3 COG4 COG5 COG6 COG7 COPA COPB1 COPB2 COPE COPG2 COPS2 COPS3 COPS4 COPS5 COPS6 COPS8 COPZ1 CORO1C CPSF2 CPSF3 CRYZL1 CSNK1D CSNK2A2 CSTF1 CSTF2 CSTF2T CSTF3 CTDP1 CTR9 CUL1 CUL2 CUL4A CUL4B CUL7 CUL9 DAP3 DARS1 DCAF1 DCAF7 DCAF8 DCTN3 DCTN4 DCTN5 DCTN6 DDA1 DDB1 DDX1 DDX20 DDX23 DDX46 DDX6 DHX15 DHX9 DIAPH1 DIP2C DKC1 DLD DNAJA2 DNAJA3 DNAJA4 DNAJB1 DNAJB4 DNAJC7 DOCK11 DOCK7 DOCK8 DPCD DRG1 DTNBP1 DYNC1H1 DYNC1I2 EAPP EBNA1BP2 ECH1 EDC4 EEF1D EEF1G EEF2 EHBP1L1 EIF2A EIF2B1 EIF2B2 EIF2B3 EIF2B5 EIF2D EIF2S1 EIF2S2 EIF3D EIF3E EIF3F EIF3G EIF3I EIF3K EIF3L EIF3M EIF4A1 EIF4B EIF4G3 EIF5B EIF6 EIPR1 ELAVL1 ELOA ELOB ELOC ELP2 ELP3 ELP4 ELP5 ELP6 ENY2 EPB41 EPB41L2 EPB41L3 EPPK1 EPRS1 EPS15 EPS15L1 ERH EXOC1 EXOC2 EXOC4 EXOC8 EXOSC10 EXOSC2 EXOSC3 EXOSC4 EXOSC5 EXOSC6 FAM120A FARSB FASN FAU FBL FBXO30 FERRY3 FIG4 FIP1L1 FKBP5 FKBP8 FLII FLNA FLNC FOXK1 FRYL GALR3 GAN GAPVD1 GART GATAD2A GATAD2B GATD1 GBF1 GCC1 GEMIN4 GEMIN5 GET3 GID8 GLB1 GLUD1 GLUD2 GMEB1 GNB1L GOLGA3 GPHN GPS1 GPS2 GRIPAP1 GSE1 GTF2B GTF2F1 GTF3C3 GTF3C5 HADHA HADHB HAUS3 HAUS5 HAUS6 HAUS7 HAUS8 HBZ HCFC1 HDAC1 HDAC2 HDAC3 HDGFL2 HEATR5B HECTD3 HEMGN HERC1 HEXIM1 HEXIM2 HGH1 HIP1R HMG20A HNRNPAB HNRNPH1 HNRNPL HRNR HSP90AB1 HSPA14 HSPA4L HSPA8 HSPD1 HSPH1 HTATSF1 HUWE1 IGF2BP1 IGF2BP3 IKBKB IKBKG ILF2 ILF3 IMPDH2 INPP5F IPO8 IRF2BP1 IRF2BPL ISY1 ITSN1 IWS1 KARS1 KATNAL2 KCMF1 KDM1A KEAP1 KHDRBS1 KIF11 KIF2A KNL1 KNTC1 KPNA1 KPNA2 KPNA3 KPNA4 KPNA6 KPNB1 KRT1 KRT10 KRT14 KRT16 KRT18 KRT19 KRT2 KRT6B KRT79 KRT8 KRT9 LARP1 LARP4B LARP7 LARS1 LDB1 LEO1 LMNB1 LMNB2 LONP1 LRRC47 LRRC7 LRRFIP1 LSM2 LSM3 LSM4 LSM5 LSM6 LSM7 LSM8 LTV1 MACF1 MAD1L1 MAD2L1 MAEA MAGEA1 MAGEA9 MAGEC1 MAGED2 MAP4 MAPKAP1 MBD3 MBNL1 MCM2 MCM4 MCM5 MCM7 MDN1 MEPCE METAP2 MINDY4 MKLN1 MLF2 MLST8 MMS19 MRE11 MROH6 MRPL10 MRPL12 MRPL13 MRPL15 MRPL2 MRPL3 MRPL37 MRPL38 MRPL43 MRPL45 MRPS10 MRPS12 MRPS14 MRPS16 MRPS18B MRPS2 MRPS22 MRPS23 MRPS26 MRPS27 MRPS28 MRPS33 MRPS34 MRPS35 MRPS5 MRPS6 MRPS7 MRPS9 MRTFB MSH2 MTA1 MTA2 MTHFD1 MTOR MTREX MVK MYCBP MYH10 MYH14 MYH9 MYL4 MYL6 MYL6B MYO1C MYO6 NAA10 NAA20 NAA25 NAF1 NAP1L1 NAP1L4 NARS1 NCAPD2 NCAPG NCAPH NCBP1 NCBP2 NCOR1 NCOR2 NELFB NFAT5 NFKB1 NHP2 NIPSNAP1 NIPSNAP2 NIPSNAP3A NOB1 NOLC1 NOP56 NOP58 NPM1 NPM3 NRBF2 NRBP1 NUCLEOLIN NUDCD1 NUP107 NUP133 NUP153 NUP160 NUP188 NUP37 NUP43 NUP85 NUP88 NUP93 NUP98 OGDH OGT OTUD6B P4HB PA2G4 PABPC1 PABPC4 PABPN1 PAF1 PAICS PBDC1 PCBP1 PCBP2 PCM1 PDAP1 PDCD10 PDCD4 PDHB PDLIM7 PDRG1 PFDN2 PFKL PFKM PHAX PHF5A PHKA1 PHKA2 PHKB PHKG2 PIK3R4 PITHD1 PLEC PLEKHG4 PMPCA PNN PNO1 POGK POLD1 POLR1B POLR1C POLR1E POLR1G POLR2A POLR2B POLR2C POLR2D POLR2E POLR2F POLR2G POLR2H POLR2I POLR2L POLR3A POLR3C POLR3D POLR3E POLR3F POLR3GL POLR3H POLR3K POP1 PPFIA1 PPFIBP1 PPIH PPM1G PPP1R21 PPP2R1A PPP2R1B PPP2R5C PPP4C PPP4R1 PPP4R2 PPP4R3B PPP6C PPP6R1 PRAME PRDX1 PRKAR1B PRKAR2A PRKCI PRKDC PRMT5 PROC PRPF19 PRPF3 PRPF31 PRPF4 PRPF8 PRPS2 PRPSAP1 PRPSAP2 PRRC2A PSMA2 PSMA3 PSMA4 PSMA5 PSMA6 PSMB1 PSMB2 PSMB3 PSMB4 PSMB5 PSMB6 PSMB7 PSMC1 PSMC2 PSMC3 PSMC4 PSMC5 PSMD1 PSMD10 PSMD11 PSMD12 PSMD13 PSMD14 PSMD3 PSMD4 PSMD5 PSMD6 PSMD7 PSMD9 PSME2 PSME4 PTBP1 PTCD3 PTPN2 PTPN23 PUF60 PWP1 RABEP1 RABEP2 RABGEF1 RABL6 RACK1 RAD50 RAE1 RALBP1 RAN RANBP1 RANBP10 RANBP2 RANBP9 RANGAP1 RARS1 RBBP4 RBBP7 RBM7 RBX1 RCC1 RCOR1 RCOR3 RDX REPS1 RFC2 RFC5 RICTOR RIOK1 RIOK2 RMND5A ROCK1 ROCK2 RPA1 RPA2 RPAP1 RPAP3 RPL10A RPL11 RPL12 RPL13 RPL14 RPL15 RPL18 RPL18A RPL19 RPL21 RPL22 RPL23 RPL23A RPL27 RPL28 RPL29 RPL30 RPL31 RPL32 RPL34 RPL35 RPL35A RPL36 RPL38 RPL4 RPL5 RPL6 RPL7A RPL8 RPL9 RPLP1 RPLP2 RPS11 RPS12 RPS13 RPS14 RPS15 RPS17 RPS18 RPS19 RPS20 RPS21 RPS23 RPS24 RPS25 RPS26 RPS27L RPS28 RPS29 RPS3 RPS3A RPS4X RPS5 RPS6 RPS7 RPS8 RPS9 RRP12 RRP9 RTCB RTRAF RUVBL1 RUVBL2 SART3 SDCCAG8 SEC13 SEC16A SEC23IP SEH1L SEPSECS SET SETD1B SF1 SF3A1 SF3A2 SF3A3 SF3B1 SF3B3 SF3B4 SF3B5 SF3B6 SGTA SH3BP1 SH3GLB1 SH3GLB2 SHROOM1 SKIC8 SLC35E2B SLC4A1AP SLC7A6OS SLK SLX9 SMARCA4 SMARCC1 SMARCD2 SMARCE1 SMC3 SMC4 SNAP29 SNAPIN SND1 SNRNP200 SNRPA SNRPA1 SNRPB2 SNRPD1 SNRPD2 SNRPD3 SNRPE SNRPF SNU13 SNX9 SPAG5 SPART SPC24 SPC25 SPTA1 SPTAN1 SPTB SPTBN1 SRCAP SRP14 SRP19 SRP68 SRPK1 SRRT SRSF1 SRSF7 SSB SSBP1 STON2 STRAP STRN STRN3 STRN4 STUB1 SUGT1 SUMO1 SYNCRIP TACC3 TBK1 TBL1XR1 TCAF1 TCERG1 TCF12 TCF3 TCOF1 TCP1 TELO2 TFG TGFBRAP1 THRAP3 TJP2 TNPO1 TOE1 TP53BP1 TP53BP2 TPD52L2 TPP1 TPP2 TPR TRAF6 TRAPPC11 TRAPPC3 TRIM11 TRIM26 TRIM28 TRIM32 TRIM33 TRMT1L TSC2 TSC22D4 TSR1 TSSC4 TTC33 TTI2 TUBA1B TUBA1C TUBA4A TUBB6 TUBG1 TUFM TXLNA TXN TXNDC9 U2AF2 UBE2A UBE2I UBE3A UBE3C UBL4A UBQLN1 UBQLN4 UBR4 UBR5 UCHL5 UPF1 USP10 USP14 USP15 USP34 USP7 USP9X VAC14 VARS1 VASP VAT1 VBP1 VCPIP1 VPS16 VPS18 VPS33A VPS51 VPS52 VPS8 WASHC3 WASHC4 WASHC5 WDCP WDHD1 WDR26 WDR48 WDR5 WDR62 WDR77 WDR81 WDTC1 WNK2 WNK4 WTAP XPO1 XPO5 XRCC5 XRCC6 XRN2 YBX1 YPEL5 YWHAG YWHAZ ZC3H18 ZC3H4 ZC3HAV1 ZCCHC10 ZCCHC8 ZFYVE16 ZNF212 ZNF316 ZNF460 ZNHIT2 ZNRD2 ZRANB2 ZW10 ZWILCH ZZEF1

Column: MSB-15-e8994-s005.xlsx-K562_cytosol_fraction_3-Unnamed_6
Caption: We next analysed an affinity‐purified 26S proteasome sample, containing more than 600 proteins (**Dataset EV3**)  Dataset EV3  Click here for additional data file
Genes (628): AAR2 ABCE1 ABRAXAS2 ACTR10 ACTR1A ACTR1B ADCY9 ADD2 AFG2A AFTPH AHNAK AHNAK2 AIMP1 AKAP8L AKT1S1 ALB ALDH16A1 AMBRA1 AMPD3 ANAPC1 ANAPC4 ANK1 ANKRD28 ANKRD40 ANKRD52 ANO7 ANP32A ANP32B AP1B1 AP2A1 AP2M1 AP3B1 AP3D1 AP3S1 APOE AQR ARFGEF1 ARFGEF2 ARHGEF10 ARHGEF2 ARID3A ARRB1 ATP5F1D BABAM2 BAG2 BIRC6 BLOC1S2 BLOC1S3 BLOC1S4 BLOC1S6 BRCC3 BTK BUB3 BYSL CAD CAP1 CAPS2 CAPZA1 CAPZA2 CAPZB CARS1 CAVIN1 CBX3 CCAR2 CCDC6 CCT3 CCT4 CCT6A CCT7 CCT8 CD2AP CD2BP2 CDC23 CDC73 CHD4 CHPF CHUK CIP2A CLTA CLTC CNOT1 CNOT9 COG1 COG3 COG4 COG5 COG6 COG7 COPA COPB1 COPB2 COPE COPG2 COPS2 COPS3 COPS4 COPS6 COPS7A COPS7B COPS8 COPS9 COPZ1 CPSF2 CPSF3 CSNK2A2 CSTF1 CSTF3 CTDP1 CTR9 CUL1 CUL2 DARS1 DCAF1 DCTN3 DCTN4 DCTN5 DCTN6 DDB1 DDX19A DDX23 DHX15 DHX9 DIAPH1 DIS3 DIS3L DKC1 DNAJA2 DNAJB1 DNAJC7 DOCK7 DPCD DTNBP1 DYNC1H1 DYNC1I2 EEF1A2 EEF1B2 EEF1D EEF1G EEF2 EHBP1L1 EIF2B1 EIF2B2 EIF2B3 EIF2B5 EIF2S1 EIF2S2 EIF3D EIF3E EIF3F EIF3I EIF3K EIF3L EIF3M EIPR1 ELOB ELOC ELP2 ELP3 ELP4 ELP5 ELP6 EPB41 EPN1 EPPK1 EPRS1 EPS15 EPS15L1 ERH EVL EXOC2 EXOC4 EXOSC3 EXOSC4 EXOSC9 FASN FAU FIP1L1 FKBP5 FLII FLNC FOXK1 FRYL FSIP2 GAN GAPVD1 GATAD2A GBF1 GCC1 GEMIN5 GID8 GLB1 GMEB1 GPN2 GPS1 GRIPAP1 GTF2B GTF2F1 GTF2F2 HADHA HBZ HCFC1 HDAC1 HDAC2 HDAC3 HDLBP HEATR5B HECTD3 HEMGN HERC1 HEXIM1 HMG20A HNRNPAB HNRNPH1 HNRNPL HOOK1 HSP90AB1 HSPA4L HSPD1 HSPH1 HTATSF1 HUWE1 IGF2BP1 IKBKB IKBKG IMPDH2 IPO8 IQGAP2 IWS1 KARS1 KATNAL2 KCMF1 KDM1A KEAP1 KNTC1 KPNA2 KPNA3 KPNA4 KPNA6 KPNB1 KRT1 KRT10 KRT18 KRT19 KRT2 KRT5 KRT8 KRT9 LARP1 LARP7 LARS1 LDB1 LEO1 LMNA LMNB1 LONP1 LRRC47 LRRFIP1 LSM2 LSM3 LSM4 LSM5 LSM6 LSM7 LSM8 LTV1 LYZ MACF1 MAD1L1 MAGEA1 MAGEA9 MAGEC1 MAP4 MBD3 MCM2 MCM4 MCM5 MCM6 MCM7 MEPCE MLST8 MOGS MON2 MOV10L1 MPPE1 MTA2 MTHFD1 MTOR MTREX MYCBP MYH10 MYH14 MYH9 MYL1 MYL4 MYL6 MYL6B NAF1 NAP1L1 NAP1L4 NARS1 NCAPD2 NCAPG NCAPH NCBP1 NEK9 NIPSNAP2 NOB1 NOLC1 NOP58 NPM1 NPM3 NRBP1 NUCLEOLIN NUDT21 NUP107 NUP133 NUP153 NUP160 NUP188 NUP37 NUP43 NUP88 NUP93 NUP98 OPN4 OTUD6B P4HA1 P4HB PA2G4 PABPC1 PABPC4 PABPN1 PAF1 PCBP1 PCBP2 PDAP1 PDCD10 PFDN2 PFDN4 PFDN6 PFKL PHKA1 PHKA2 PHKB PHKG2 PIK3C3 PIK3R4 PIP PMPCA POGK POLR1C POLR2A POLR2B POLR2C POLR2D POLR2E POLR2F POLR2G POLR2H POLR2I POLR2L POLR3A POLR3C POLR3D POLR3E POLR3F POLR3H POLR3K PPIH PPM1G PPP1CA PPP1R21 PPP2R1A PPP2R5C PPP4C PPP4R1 PPP4R2 PPP6C PRAME PRKDC PRMT5 PRPF19 PRPF31 PRPF4 PRPF8 PRPS1 PRPS2 PRPSAP1 PRPSAP2 PSMA2 PSMA3 PSMA4 PSMA5 PSMA6 PSMB1 PSMB2 PSMB3 PSMB4 PSMB5 PSMB6 PSMB7 PSMC1 PSMC2 PSMC3 PSMC4 PSMC5 PSMD1 PSMD10 PSMD11 PSMD12 PSMD13 PSMD14 PSMD3 PSMD4 PSMD5 PSMD6 PSMD7 PSMD9 PSME2 PSME4 PTPN2 PTPN23 PUF60 PYCR3 RABEP1 RABEP2 RABGEF1 RABL6 RACK1 RAN RANBP2 RANBP9 RANGAP1 RARS1 RBBP4 RBBP7 RBX1 RCC1 RCOR1 REPS1 RFC4 RIOK2 RMND5A RO60 ROCK1 ROCK2 RPA1 RPA3 RPAP3 RPL11 RPL13 RPL13A RPL14 RPL18 RPL19 RPL22 RPL28 RPL29 RPL30 RPL31 RPL34 RPL35 RPL37A RPL4 RPL5 RPL6 RPL9 RPLP1 RPLP2 RPP30 RPS11 RPS12 RPS13 RPS14 RPS15 RPS17 RPS18 RPS19 RPS20 RPS21 RPS23 RPS24 RPS25 RPS28 RPS29 RPS3 RPS3A RPS4X RPS5 RPS6 RPS7 RPS8 RPS9 RPTOR RTCB RUVBL1 RUVBL2 S100A9 SART3 SCYL1 SEC13 SEC16A SEC23IP SEH1L SEPSECS SF1 SF3A1 SF3A2 SF3A3 SF3B1 SF3B3 SGTA SKIC8 SMC4 SNAPIN SND1 SNRNP200 SNRPA SNRPA1 SNRPB2 SNRPD1 SNRPD2 SNRPD3 SNRPE SNRPF SNU13 SNUPN SNX9 SPAG9 SPC24 SPTA1 SPTBN1 SRP14 SRP19 SRP54 SRP68 SRRT SSB STRAP STRIP1 STRN STRN3 STRN4 STUB1 SUGT1 SUMO1 SUPT5H SYNCRIP TACC3 TAGLN3 TBL1XR1 TCEA1 TCOF1 TCP1 TELO2 TGFBRAP1 THAP12 TIMM13 TNPO1 TOGARAM1 TPR TRAF6 TRAPPC11 TRAPPC3 TRAPPC4 TRAPPC5 TRAPPC6A TRIM11 TRIM28 TRIM52 TSC22D1 TSC22D2 TSC22D4 TSR1 TSSC4 TTI2 TTN TUBA1C TUBB6 TUFM TXN TXNDC9 U2AF2 UBE2I UBE3A UBE3C UBL4A UBQLN1 UBR4 UBR5 UCHL5 UPF1 USP14 USP15 USP34 USP7 USP9X VAC14 VARS1 VAT1 VBP1 VCPIP1 VPS16 VPS18 VPS33A VPS51 VPS8 WASHC3 WASHC4 WASHC5 WDCP WDHD1 WDR26 WDR77 WNK4 XPO1 XRCC5 XRCC6 YBX1 YWHAG YWHAQ ZC3H4 ZCCHC8 ZFYVE16 ZNHIT2 ZNRD2 ZW10 ZWILCH

Column: MSB-15-e8994-s005.xlsx-K562_cytosol_fraction_4-Unnamed_6
Caption: We next analysed an affinity‐purified 26S proteasome sample, containing more than 600 proteins (**Dataset EV3**)  Dataset EV3  Click here for additional data file
Genes (826): AAR2 ABCD3 ABCE1 ABCF3 ABRAXAS2 ACACA ACIN1 ACLY ACTB ACTG1 ACTR10 ACTR1A ACTR1B ADD1 ADD2 ADRM1 AFDN AFG2A AHNAK AHNAK2 AIMP1 AIMP2 AKAP8L AKT1S1 ALB ALDH16A1 ALDOA AMBRA1 AMPD2 ANAPC1 ANK1 ANKFY1 ANKRD17 ANKRD28 ANKRD31 ANKRD40 ANKRD52 ANP32B AP1B1 AP1G1 AP2A1 AP2M1 AP3B1 AP3D1 AP3M1 AP3S1 APOE ARCN1 ARFGEF1 ARHGAP17 ARHGEF10 ARHGEF12 ARHGEF7 ARID3A ARRB1 ATP12A ATP13A1 ATP5F1A ATXN2L BABAM1 BABAM2 BAG2 BCR BICD2 BIRC6 BLOC1S1 BLOC1S3 BLOC1S4 BLTP3A BRCC3 BTK BUB3 CAD CALML5 CAP1 CAPZA1 CAPZA2 CAPZB CARS1 CAVIN1 CBS CBX3 CCAR2 CCDC22 CCDC6 CCNL2 CCT2 CCT3 CCT4 CCT5 CCT6A CCT7 CCT8 CD2AP CD2BP2 CDC23 CDC37 CDC73 CHD1L CHD4 CHTF18 CHUK CIP2A CLNS1A CLTA CLTC CNOT10 COG1 COG5 COG6 COG7 COG8 COL12A1 COPA COPB1 COPB2 COPE COPG1 COPG2 COPRS COPS2 COPS3 COPS4 COPS5 COPS6 COPS7A COPS7B COPS8 COPS9 COPZ1 CPLANE1 CPSF2 CPSF3 CRCP CSNK2A2 CSTF1 CSTF3 CTDP1 CTSA CUL1 CUL2 CUL4A CUL4B CYFIP1 DARS1 DBN1 DCAF1 DCAF7 DCAF8 DCTN2 DCTN4 DCTN5 DCTN6 DDB1 DDX23 DHX15 DHX38 DHX9 DIAPH1 DIS3 DKC1 DNAAF5 DNAH17 DNAJA1 DNAJA2 DNAJB1 DNAJC7 DPCD DPY30 DTNBP1 EEF1B2 EEF1D EEF1G EEF2 EFTUD2 EHBP1L1 EIF1 EIF2B1 EIF2B2 EIF2B3 EIF2B4 EIF2B5 EIF2S1 EIF2S2 EIF3A EIF3D EIF3E EIF3F EIF3I EIF3K EIF3L EIF4A1 EIF4B EIF4G1 ELOB ELOC ELP1 ELP2 ELP3 ELP4 ELP5 ELP6 EML4 EPB41 EPB41L2 EPN1 EPPK1 EPRS1 EPS15 EPS15L1 ERH EXOSC1 EXOSC10 EXOSC2 EXOSC3 EXOSC4 EXOSC5 EXOSC6 EXOSC7 EXOSC8 EXOSC9 FARSA FASN FAU FBXO6 FGFR3 FKBP5 FLII FLNA FLNB FLNC FLRT1 FNIP1 FOXK1 GADL1 GAN GANAB GAPDH GAPVD1 GART GATAD2A GBF1 GCC1 GCN1 GEMIN5 GET3 GET4 GID8 GIGYF2 GLB1 GLUD1 GMEB1 GPHN GPN1 GPS1 GTF2B GTF2F1 GTF2F2 GTF2I HADHA HADHB HCFC1 HDAC1 HDAC2 HDAC6 HDLBP HEATR5B HEMGN HEXIM1 HGH1 HIP1R HNRNPA1 HNRNPA2B1 HNRNPAB HNRNPD HNRNPF HNRNPH1 HNRNPK HNRNPU HNRNPUL1 HOOK1 HOOK2 HOOK3 HSP90AA1 HSP90AB1 HSP90B1 HSPA4 HSPA5 HSPA8 HSPA9 HSPB1 HSPD1 HSPH1 HTATSF1 HUWE1 IARS1 IGF2BP1 IKBKB IKBKG ILF2 IMPDH1 IMPDH2 INPPL1 IPO5 IPO8 IQGAP1 IRF2BP2 IRF2BPL ISY1 IWS1 KARS1 KATNAL2 KDM1A KEAP1 KERA KIF21A KIF5B KIFC1 KLC1 KLC2 KLC4 KLHDC8B KNTC1 KPNA1 KPNA2 KPNA3 KPNA4 KPNA6 KPNB1 KRT1 KRT10 KRT14 KRT18 KRT19 KRT2 KRT8 KRT9 KTI12 LAMB3 LARP7 LARS1 LDB1 LMNA LONP1 LRBA LRRC47 LRRFIP1 LRRIQ1 LSM2 LSM3 LSM4 LSM5 LSM6 LSM7 LSM8 LUC7L2 MACF1 MAD1L1 MADD MAGEA1 MAGEC1 MAGEC2 MAP1S MAP4 MAP7D1 MBD3 MCM2 MCM3 MCM4 MCM5 MCM6 MCM7 MEPCE MICAL3 MLF2 MLST8 MMS19 MON2 MSH2 MSN MTA2 MTA3 MTHFD1 MTOR MUC1 MYCBP MYH10 MYH14 MYH9 MYL1 MYL4 MYL6 MYL6B MYO5C NAF1 NAGK NAP1L1 NAP1L4 NARS1 NASP NBEAL2 NCAPD2 NCAPG NCAPH NCBP1 NEK9 NELFA NELFB NELFE NFKB1 NNT NOLC1 NOP58 NOPCHAP1 NPM1 NPM3 NRBP1 NUCLEOLIN NUDT21 NUF2 NUP107 NUP133 NUP153 NUP214 NUP43 NUP50 NUP62 NUP88 NUP93 OGT OPN4 OPTN OR4Q2 OTUD6B P4HA1 P4HB PA2G4 PAAF1 PABPC1 PABPC4 PABPN1 PAF1 PAICS PAIP2 PATL1 PDCD5 PDCL PDCL3 PFDN1 PFDN2 PFDN4 PFDN5 PFDN6 PFKL PHAX PHGDH PHKA1 PHKA2 PHKB PHKG2 PI4KB PICALM PIH1D1 PIK3C3 PIK3R4 PIP4K2C PML PMPCB POLE POLE2 POLE3 POLR1C POLR2A POLR2B POLR2C POLR2D POLR2E POLR2F POLR2G POLR2H POLR2I POLR2J POLR2L POLR3A POLR3B POLR3C POLR3D POLR3E POLR3F POLR3H POLR3K POP1 POP4 POP7 PPM1G PPP1CA PPP1CB PPP1R12A PPP1R7 PPP2R1A PPP4C PPP4R1 PPP4R2 PPP4R3A PPP4R3B PPP6C PPP6R1 PPP6R3 PRAME PRKAG1 PRKAR1A PRKDC PRMT1 PRMT5 PRPF19 PRPF31 PRPF8 PRPS1 PRPS2 PRPSAP1 PRPSAP2 PSIP1 PSMA1 PSMA2 PSMA3 PSMA4 PSMA5 PSMA6 PSMA7 PSMB1 PSMB2 PSMB3 PSMB4 PSMB5 PSMB6 PSMB7 PSMC1 PSMC2 PSMC3 PSMC4 PSMC5 PSMC6 PSMD1 PSMD10 PSMD11 PSMD12 PSMD13 PSMD14 PSMD2 PSMD3 PSMD4 PSMD5 PSMD6 PSMD7 PSMD8 PSMD9 PSME1 PSME2 PSME3 PSME4 PTGES3 PTK2 PTPN2 PTPN23 PUF60 PYCR1 PYCR2 PYCR3 RABEP1 RABEP2 RABGAP1 RABGEF1 RABL6 RACK1 RAMAC RAN RANGAP1 RARS1 RBBP4 RBBP7 RBM39 RBX1 RCC1 RCOR1 REPS1 RERE RFC4 RGS8 RIPK4 RITA1 RMND5A RNF115 RNF126 RNF20 RNF40 ROCK1 ROCK2 RPA1 RPAP3 RPL11 RPL13 RPL13A RPL14 RPL19 RPL22 RPL24 RPL27 RPL27A RPL29 RPL34 RPL38 RPL4 RPL7 RPL7A RPL8 RPLP1 RPLP2 RPP14 RPP25L RPP30 RPP38 RPP40 RPRD1A RPS11 RPS12 RPS13 RPS14 RPS15 RPS17 RPS18 RPS19 RPS2 RPS21 RPS23 RPS24 RPS25 RPS28 RPS29 RPS3 RPS3A RPS5 RPS6 RPS7 RPS8 RPS9 RPSA RPTOR RTCB RUFY1 RUFY3 RUVBL1 RUVBL2 SAP30BP SART3 SCYL1 SDE2 SEC13 SEC23IP SEC31A SEH1L SEL1L3 SEPSECS SERBP1 SF1 SF3A1 SF3A2 SF3A3 SF3B3 SGTA SKP1 SMARCAD1 SMC2 SMC4 SNAPIN SND1 SNRNP200 SNRNP40 SNRPA SNRPA1 SNRPB2 SNRPD1 SNRPD2 SNRPD3 SNRPE SNRPF SNUPN SNX9 SPAG9 SPC24 SPC25 SPTA1 SQSTM1 SRP14 SRP19 SRP54 SRP68 SRP72 SRP9 SRRM2 SRRT SRSF1 SRSF11 SSB STIP1 STRAP STRIP1 STRN STRN3 STRN4 STUB1 SUGT1 SUPT5H SYMPK SYNCRIP TAB1 TACC3 TBK1 TBL1XR1 TCOF1 TCP1 TELO2 TFG TGFBRAP1 TIMM13 TJP1 TJP2 TLE3 TMOD3 TNIP2 TNPO1 TNRC18 TPR TRAF2 TRAPPC11 TRAPPC13 TRAPPC2L TRAPPC3 TRAPPC4 TRAPPC5 TRAPPC6A TRAPPC6B TRAPPC8 TRIM11 TRIM28 TRMT11 TRMT2A TSC22D1 TSC22D2 TSC22D4 TSLIG3B TSNARE1 TSR1 TSSC4 TTI1 TTI2 TUBA1C TUBB TUBB4A TUBB4B TUBB6 TUBB8 TXN TXNDC9 TXNL1 U2AF2 UBE2I UBE3A UBE3C UBL4A UBR4 UBR5 UCHL5 UPF1 UPF2 USO1 USP10 USP14 USP15 USP19 USP34 USP7 USP9X VARS1 VASP VAT1 VBP1 VCP VCPIP1 VIM VPS11 VPS16 VPS18 VPS29 VPS33A VPS35 VPS8 VWA8 WASHC3 WASHC4 WASHC5 WDCP WDHD1 WDR26 WDR7 WDR77 WDTC1 WNK4 WNT9A XPO1 XRCC5 XRCC6 YBX1 YWHAE YWHAG YWHAQ YWHAZ ZC3H4 ZCCHC8 ZFYVE9 ZNF511 ZNF574 ZNHIT2 ZNRD2 ZW10 ZWILCH ZZEF1
